Source: Rummagene, which extracts columns of genes from supplementary tables. Genes are given as human symbols even where the study used another organism, and not in the table's order.

Genes (8): GAPDH, S100A10, JAK2, GFAP, MAG, AIF1, C3, STAT3
Column: jir-14-5919.nxml--Antibody
Caption: antibody directed against anti-MAG. All the brain sections incubated with the respective primary antibodies (**Table 2**)  Primary Antibodies Used in ExperimentsGFAPIBA1C1qIL-1αTNF-αC3S100A10MAGGAPDHMT1JAK2P-JAK2STAT3P-STAT3

Paper: PMC8595063
